Paper: PMC9813075
Source: Rummagene, which extracts columns of genes from supplementary tables. Genes are given as human symbols even where the study used another organism, and not in the table's order.

Column: 10120_2022_1340_MOESM1_ESM.docx-1-Gene
Caption: Supplementary file1 (DOCX 1332 KB)
Genes (10): LDHA GAPDH HK2 LDHB PKM SLC2A1 SLC2A4 PGK1 HK1 PFKM
